Paper: PMC4152850
Source: Rummagene, which extracts columns of genes from supplementary tables. Genes are given as human symbols even where the study used another organism, and not in the table's order.

Column: v1.xml-Table_1-Unnamed_2
Genes (47): UBB MAPT TRIM63 MCM4 B3GNT6 SIRT5 SUPT20H BCAT2 MRPS25 ZFAND2B CRYM SMG8 TNNI3K HTRA1 UNC45B RAB20 AIG1 ACSS1 ACO2 B3GALT2 TOP1 HSPD1 SSPN NHSL1 PRDX2 ATPAF2 PDK4 MLYCD STAMBP AHSA1 TUFM ETFDH NPPA OGDHL ECHS1 RASD1 TPP1 NUP98 FNDC5 AIFM1 PCBD1 DHPS ELAVL1 NMRK1 CIMAP3 KDM4C GOT1
